Paper: PMC12217273
Source: Rummagene, which extracts columns of genes from supplementary tables. Genes are given as human symbols even where the study used another organism, and not in the table's order.

Column: 41467_2025_61193_MOESM2_ESM.xlsx-Supplementary_Data_1-Unnamed_21
Genes (21): CFI, SGMS2, DPF3, AFF1, RAD51B, CETP, SYN3, MCUB, B3GLCT, KMT2E, LOXL1, RDH5, ARMS2, NT5DC1, LIPC, HTRA1, C3, ALDH1A2, ZNF385B, APOE, RLBP1

Column: 41467_2025_61193_MOESM2_ESM.xlsx-Supplementary_Data_2-Unnamed_2
Genes (48): PILRA, RRAS, HERC2, CETP, C3, B3GLCT, CHD9, RLBP1, COL4A3, RASIP1, TNFRSF10A, LIPC, ARHGAP21, CSK, C5, C9, CFI, ABCA1, CFH, ACAD10, ADAMTS9, CLUL1, PDGFB, ME3, LRP2, SLC16A8, SMAD3, ACAA2, ZBTB38, AFF1, TYR, NPLOC4, RAD51B, CIMIP1, LBP, CTRB2, MYO1E, ZNF385B, HSDL2, APOE, RORB, TRPM1, COL8A1, KMT2E, TGFBR1, VEGFA, SERPINA1, IGFBP7

Column: 41467_2025_61193_MOESM2_ESM.xlsx-Supplementary_Data_17-Unnamed_1
Genes (5): CFHR2, FH, CFHR5, CFHR4, F13B
